Paper: PMC9715950
Source: Rummagene, which extracts columns of genes from supplementary tables. Genes are given as human symbols even where the study used another organism, and not in the table's order.

Column: 41598_2022_23140_MOESM9_ESM.xlsx-corResult-Supplementary_table_9_The_association_betwee_TF_and_DEG_based_on_the_standard_of_correlation_coefficient_filter_0_4_and_of_p-value_filter_0_05
Caption: correlation coefficient filter > 0.4 and p-value filter < 0.05. After the final screening, 1**9**  Supplementary Information 9
Genes (17): EBF1, ETS1, FLI1, FOXA1, FOXA2, FOXP3, GATA3, HNF1B, HNF4A, MEF2C, NFE2, PPARG, RBP2, RUNX1T1, SNAI2, TCF21, TF

Column: 41598_2022_23140_MOESM9_ESM.xlsx-corResult-Unnamed_1
Caption: correlation coefficient filter > 0.4 and p-value filter < 0.05. After the final screening, 1**9**  Supplementary Information 9
Genes (8): ANKS4B, CASP14, GARIN5B, HTR1B, KPLCE, PLA2G12B, RPL3L, RTL3

Column: 41598_2022_23140_MOESM8_ESM.xlsx-TFgeneExp-Supplementary_table_8_TF_gene_expressions_from_TCGA_database_were_matched_with_Cistrome_Cancer_database
Caption: A total of 31**8**  Supplementary Information 8
Genes (318): ADNP, AFF4, AR, ARID3A, ARNT, ASCL1, ASH2L, ATF1, ATF2, ATF3, ATF4, ATF7, BACH1, BACH2, BATF, BCL11A, BCL3, BCL6, BDP1, BHLHE40, BMAL1, BMI1, BRCA1, BRD1, BRD2, BRD3, BRD4, BRF1, BRF2, CBFB, CBX2, CBX3, CBX5, CBX7, CBX8, CDK2, CDK7, CDK8, CDK9, CDX2, CEBPA, CEBPB, CENPA, CHD1, CHD2, CHD7, CHD8, CIITA, CREBBP, CTNNB1, CUX1, DNMT1, DNMT3A, DYRK1A, E2F1, E2F3, E2F4, E2F6, E2F7, EBF1, EED, EGR1, EGR2, EHF, EHMT2, ELF1, ELF5, ELK1, ELK4, ELL2, EMX1, EOMES, EP400, EPAS1, EPO, EPOP, ERCC6, ERG, ESR1, ESRRA, ETS1, ETV1, EZH1, EZH2, FLI1, FOS, FOSL1, FOSL2, FOXA1, FOXA2, FOXK1, FOXM1, FOXO1, FOXO3, FOXP1, FOXP2, FOXP3, GABPA, GATA2, GATA3, GATA4, GATA6, GATAD1, GREB1, GRHL2, GTF2B, GTF2F1, GTF2I, H2AX, HCFC1, HDAC1, HDAC2, HDAC3, HDAC6, HEY1, HIF1A, HIRA, HNF1B, HNF4A, HNF4G, HOXA9, HOXB13, HOXB7, HOXC11, HOXC9, HSF1, HSF2, IKZF1, INTS11, IRF1, IRF3, IRF4, IRF5, JARID2, JMJD1C, JMJD6, JUN, JUNB, JUND, KAT2B, KAT5, KDM1A, KDM2B, KDM3A, KDM4C, KDM5A, KDM5B, KDM5C, KDM6B, KLF11, KLF4, KLF5, LEF1, LHX2, LIN9, LMNA, LMNB1, LMO2, LYL1, MAF, MAFF, MAFK, MAX, MAZ, MBD2, MBD3, MECP2, MED12, MEF2A, MEF2B, MEF2C, MEIS1, MITF, MXI1, MYB, MYBL2, MYC, MYH11, NANOG, NCAPG, NCOR2, NFATC1, NFE2, NFIC, NFYA, NFYB, NIPBL, NOTCH1, NR1H2, NR2C2, NR2F1, NR2F2, NR3C1, NR4A1, NR5A2, NRF1, NSD2, OGT, PAF1, PAX3, PAX5, PAX6, PBX1, PBX3, PDX1, PHF8, PIAS1, PML, POLR2B, POLR3A, POLR3D, POLR3G, POU2F1, POU5F1, PPARD, PPARG, PRDM1, PRKDC, RAG1, RARA, RARG, RB1, RBBP5, RBL2, RBP2, RBPJ, RCOR1, RELA, RFX2, RFX5, RING1, RNF2, RUNX1, RUNX1T1, RXRA, RXRG, RYBP, SALL4, SAP30, SCML2, SETDB1, SF1, SFMBT1, SFPQ, SIN3A, SIRT6, SIX5, SMAD1, SMAD2, SMAD3, SMAD4, SMARCA4, SMARCB1, SMARCC1, SMARCC2, SMC1A, SMC3, SNAI2, SNAPC2, SNAPC4, SOX17, SOX2, SOX4, SOX9, SP2, SPDEF, SPIB, SRC, SREBF1, SREBF2, SRF, SSRP1, STAT1, STAT2, STAT3, STAT4, STAT5A, STAT5B, STAT6, SUMO1, SUMO2, SUPT5H, TAF1, TAL1, TAT, TBL1XR1, TBP, TCF12, TCF21, TCF7, TCF7L1, TCF7L2, TEAD1, TEAD4, TERF1, TERF2, TET2, TFAP2A, TFAP2C, THAP11, TP53, TP63, TP73, TRIM28, TTF2, UBTF, USF1, USF2, VDR, VEZF1, WDR5, WWTR1, XBP1, XRN2, YAP1, YY1, ZBTB17, ZBTB33

Column: 41598_2022_23140_MOESM5_ESM.xlsx-diff-Supplementary_table_5_The_differently_expressed_genes_between_non-responder_and_responder_groups
Caption: total of 44 DEGs were obtained between the two subtypes in LUSC (Supplementary Table **5**)  Supplementary Information 5
Genes (39): ADCYAP1R1, ANKS4B, CASP14, CCL27, CDH4, CGB5, CLDN19, DYNAP, EFNA2, EQTN, FAM194C, FGF5, FOXB1, GALNT9, GARIN5B, GUCA1A, HMGCS2, HTR1B, IGFL3, INSRR, IRGM, KCNA1, KLHL34, KPLCE, MAFA, MMP20, MYH13, NTN3, OBP2A, OPN4, PLA2G12B, RPL3L, RTL3, RXFP3, SPATA31F1, SPATS1, SPINK6, TAFA3, TRIML2
